Paper: PMC7045029
Source: Rummagene, which extracts columns of genes from supplementary tables. Genes are given as human symbols even where the study used another organism, and not in the table's order.

Column: S0016672319000041sup001.xlsx-RAS-MAPK_genes-list-Gene_symbol; S0016672319000041sup001.xlsx-RAS-MAPK_genes-list-HGNC_ID
Caption: click here to view supplementary material
Genes (21): BRAF CBL HRAS KRAS LZTR1 MAP2K1 MAP2K2 MRAS NF1 NRAS PPP1CB PTPN11 RAF1 RASA2 RIT1 RNASE3 RRAS SHOC2 SOS1 SOS2 SPRED1

Column: S0016672319000041sup001.xlsx-variants_in_RAS-MAPK_genes-Gene_refgene; S0016672319000041sup001.xlsx-variants_in_RAS-MAPK_genes-Gene_ensgene
Caption: click here to view supplementary material
Genes (7): BRAF CBL LZTR1 MAP2K1 RAF1 SOS2 SPRED1
